Gene lists read by software from the paper's tables and supplementary files (Rummagene). Names were converted to human gene symbols, whatever the organism studied; row order is not kept.

Genes (66): NFKB2 PRF1 NFATC1 EGR1 CCL4 HLA-DRA IL7R GZMK DGKE NFKB1 ZAP70 CBLB JUN IFNG SH2B3 GZMB TNFRSF9 HLA-DQA1 PTPN6 ICAM1 JUND IRF8 TNF KLRK1 CD44 DAPK2 IKZF2 KIR3DL2 HLA-DRB1 SHC1 ADAM9 INPP5D KLRC2 PTPN11 ID2 LCK KIR3DL1 NKG7 KIR2DL3 FOSB KIR2DL1 RC3H2 KIR3DL3 EPAS1 EGR2 TFRC HLA-DQB1 IL2RB ZFP36L1 PRKCE CCL3 FOS RASA1 LAMP1 CSF1 RC3H1 CD74 KIR2DL4 PLCG2 GZMH ITCH RELB CD69 NFKBIA KLRC3 ABCB9
Column: 41467_2025_63573_MOESM8_ESM.xlsx-Figure_5-Figure_5b

Genes (33): KIR2DL3 KIR3DL3 KIR2DL1 PTPN6 KLRK1 EGR1 RASA1 EGR2 JUN NFKB2 PTPN11 NFKB1 KIR3DL2 IKZF2 CBLB FOSB NFATC1 SHC1 FOS RC3H1 ZAP70 DGKE KIR2DL4 ITCH INPP5D KIR3DL1 KLRC2 KLRC3 RC3H2 JUND RELB IL7R LCK
Column: 41467_2025_63573_MOESM8_ESM.xlsx-Suppl_Figure_5-gene

Genes (33): TNF TNFRSF9 TFRC HLA-DRA ID2 PRKCE ICAM1 CD74 SH2B3 PRF1 HLA-DRB1 GZMB DAPK2 CCL4 CD69 IL2RB CCL3 EPAS1 HLA-DQA1 CD44 PLCG2 GZMH GZMK NKG7 ADAM9 ABCB9 NFKBIA CSF1 LAMP1 IRF8 HLA-DQB1 ZFP36L1 IFNG
Column: 41467_2025_63573_MOESM8_ESM.xlsx-Suppl_Figure_6-gene

Genes (21): HLA-DRB1 KIR3DL3 ICAM1 KIR3DL2 KLRK1 IL2RB HLA-DQB1 KIR3DL1 KLRC3 IL7R CD44 KIR2DL1 KLRC2 IKZF2 TNFRSF9 HLA-DQA1 CD74 KIR2DL3 KIR2DL4 HLA-DRA CD69
Column: 41467_2025_63573_MOESM8_ESM.xlsx-Suppl_Figure_7c-Supp_Figure_7c

Genes (22): RELB LAMP1 JUND EGR1 LCK CCL3 TNF IFNG FOSB NFATC1 EGR2 NKG7 NFKB2 JUN NFKB1 PRF1 GZMH CCL4 CSF1 GZMK FOS GZMB
Column: 41467_2025_63573_MOESM8_ESM.xlsx-Suppl_Figure_7c-Unnamed_4

Genes (18): PRKCE ITCH SHC1 CBL PTPN11 DGKE RC3H1 RASA1 INPP5D NFKBIA ZFP36L1 PLCG2 ID2 ABCB9 RC3H2 IRF8 ADAM9 DAPK2
Column: 41467_2025_63573_MOESM8_ESM.xlsx-Suppl_Figure_7c-Unnamed_8

Paper: PMC12479921
